Paper: PMC9487630
Gene lists read by software from the paper's tables and supplementary files (Rummagene). Names were converted to human gene symbols, whatever the organism studied; row order is not kept.

Column: supplementary_table_5_bbac166.xlsx-ExN_InN-Unnamed_0
Caption: Supplementary Data available online at http://bib.oxfordjournals.org/, and the exact logFC can be found in **Supplementary Table 5**  Click here for additional data file
Genes (16): TMEM217 ATP2C2 FOSB BTG2 FOS TG SLC10A1 NPAS4 JUNB GOLT1A DUSP1 TSPAN8 HSPE1-MOB4 EGR4 HSPA6 TMPRSS9

Column: supplementary_table_5_bbac166.xlsx-Astro_MG-Unnamed_0
Caption: Supplementary Data available online at http://bib.oxfordjournals.org/, and the exact logFC can be found in **Supplementary Table 5**  Click here for additional data file
Genes (5): NR4A1 CEBPD PROS1 DUSP1 TMEM163

Column: supplementary_table_5_bbac166.xlsx-Oligo_MG-Unnamed_0
Caption: Supplementary Data available online at http://bib.oxfordjournals.org/, and the exact logFC can be found in **Supplementary Table 5**  Click here for additional data file
Genes (5): HSPA1B VEGFA HSPA1A CHI3L1 PROS1

Column: supplementary_table_4_bbac166.xlsx-edgeR-MARBLES-Astro; supplementary_table_4_bbac166.xlsx-scDEA-Astro; supplementary_table_4_bbac166.xlsx-scDEA-MARBLES-Astro
Caption: and the complete set of genes identified for both models can be found in **Supplementary Table 4**  Click here for additional data file
Genes (47): ANO3 FLT3 OLFM3 MT1F IL1R1 FAS PROS1 ALDH1A1 FABP5 MLIP NR4A1 PDZRN4 TXNL4B SLC43A2 CCL2 GBP2 IGFBP5 GBP1 FGF1 ACTN2 ELK3 SERPINB1 MEGF11 BMX CEBPD DUSP1 CDC7 MT1G SERPING1 DNAJA4 HTR1E SPDYE2 DBX2 LMOD1 ELL2 NFKB2 CALN1 SLC7A6 CRISPLD1 TMEM163 RASD1 CBLN2 CCDC80 DEPP1 PTPRR AR SULF1

Column: supplementary_table_4_bbac166.xlsx-edgeR-MARBLES-ExN
Caption: and the complete set of genes identified for both models can be found in **Supplementary Table 4**  Click here for additional data file
Genes (147): TGFBI FOSB ADAM18 TCEA3 VWA2 PLA2G12B GRK7 NPAS4 CKM MORC4 IL12RB1 MYO1E PLAC9 BMX MYCN KLF4 C1QTNF9B MFSD2A PCSK5 SLC5A5 SYT6 TSPAN8 BTG2 AFP EGR4 CFAP73 HAMP TOX3 SCAND3 COX7B2 KLC3 IGF2BP2 TIMP1 PLCB3 NPR3 SLFN5 ITGA1 EBI3 PARD3 RNF144B COL13A1 AR USPL1 SLC10A1 CYP4F11 SERPINE1 HSPB1 CELSR1 TRIM61 TDRD1 NFATC1 GOLT1A PYCR1 GLI2 HSPA1A TSACC HSPE1-MOB4 SERPINB9 ACTA1 GAS1 SPSB1 ZNF843 TNC GLT6D1 TEN1 ASTL GTSE1 RAB39A TCIM SH3BP4 GRTP1 RGS3 NFE2L3 NXT2 DNAJB1 JSRP1 TSPAN10 NPC1L1 TERB1 PDE6C SCUBE2 TG TIMD4 SERPINH1 IL1R1 LIMK2 OR2H2 TBX1 TMPRSS9 IGFBPL1 MAJIN HSPA6 BTBD16 HSPE1 WDR64 KISS1 HSPD1 RIPOR3 ZNF853 FERMT3 TMEM217 PAPPA FCGRT KIF14 THBS1 JUNB DNAH3 CCDC81 HAVCR1 HSPA1B BNC2 HSPH1 ATP2C2 FXYD3 KLF10 PLA2G5 KCNG2 COL4A4 ADGB NR4A2 PTGFR CATSPERD F10 SPP1 DNAJA4 EDNRB HPX CFAP58 ENDOU SRGN CRH CRLF2 ITK IL5RA CDC42EP3 BMP2 FOS FLT3 LMOD1 BAG3 ZBTB7B SLC7A2 DUSP1 DUSP4 RRAD SHBG NUP210L

Column: supplementary_table_4_bbac166.xlsx-edgeR-MARBLES-InN; supplementary_table_4_bbac166.xlsx-scDEA-MARBLES-InN
Caption: and the complete set of genes identified for both models can be found in **Supplementary Table 4**  Click here for additional data file
Genes (29): BTG2 MPP4 NR4A1 GOLT1A RHCG C11orf96 TSPAN8 TG PTPRC FYB1 EGR4 APBB1IP EGR1 NPAS4 DUSP1 MGAM SLC10A1 HSPE1-MOB4 HSPA6 ARC SLC6A13 JUNB TMEM217 EGR3 F13A1 FOSB TMPRSS9 ATP2C2 FOS

Column: supplementary_table_4_bbac166.xlsx-edgeR-MARBLES-MG; supplementary_table_4_bbac166.xlsx-scDEA-MARBLES-MG
Caption: and the complete set of genes identified for both models can be found in **Supplementary Table 4**  Click here for additional data file
Genes (418): NEDD9 ARHGDIA TNIP1 ACSL1 C5AR1 GADD45B ASIC2 TMEM50B NEDD4L GPI JUN PDGFA LDB2 HLA-DQA1 CDKN1A PRKCB RASSF4 CDH20 PLAC8 MT3 SLC35F3 IL1RAP F13A1 TBC1D8 AK5 SLC12A9 NBPF14 KDM6B JAKMIP2 KDM4B LILRB1 SERPINA1 CD83 PSTPIP2 SBNO2 E2F4 NAMPT CYTH4 HOMER1 COLGALT1 SETBP1 DUSP1 RGS2 RAPGEF4 PDZD2 NEBL S100A9 STEAP3 HSP90B1 CDK10 PIM3 TFRC FAM162A CARM1 HSPA6 DPP10 WWC3 IKZF2 JAK3 CPA6 MTUS2 PHYHIPL GRIA2 DLGAP2 BCAT1 DENND4B SLC2A5 CTSB SH3RF3 LONRF1 CNTNAP2 SREBF1 ACER3 NUCB1 CRELD1 HK2 KCND2 IL21R OLR1 WDR6 CAMTA2 LINGO1 SNTG1 COX19 GOLGA8A CHSY1 CUL1 STIP1 EZH2 METTL3 ATF3 TMED8 TMEM176B LIMK2 BST2 SH2B2 LMNB1 CA8 NOVA1 SRGN SERPINI1 PPP1R3B EPHA6 RNF144A FPR1 C1RL FBXL7 IPCEF1 RAB7B UBTD2 TG FAM20A B4GALT5 HGS CSMD1 CDH12 CCL4 NRG3 FHAD1 STAMBPL1 PTPN2 INF2 P4HB SCIN TBC1D14 IRF8 LPCAT3 LYVE1 NR4A1 LITAF UGT8 SLC4A10 GYS1 FAM241A BTG2 HAT1 EHBP1L1 SRSF3 GLUL CD33 TNFRSF10D NFIX PLAUR SYNGR2 HSPA1B ZNG1F IER2 PFKFB4 UGCG TXNIP LDHA NFIB TRIM25 MYO7A DDX21 CEBPD ARMH1 RBPJ XBP1 HAMP ACAA1 HOOK2 NCKAP5L CLEC2B HSCB FUT9 FLVCR2 PTPRE ZFP36L1 STAT3 CASP4 TOX CEBPB BATF3 THRB ZYX HCK SYN3 GK ZC3HAV1 RNF144B PPP1R15A EBI3 RXRA LAMA2 GSDMD HSP90AB1 HLA-DQB1 ZFP36 RNF149 ENGASE CXCR4 ANKZF1 MIDN UBC GPRC5B SIGLEC9 ARHGAP45 CPEB4 IMPA2 PLTP CHCHD7 MAP3K20 LAT2 EIF4E NOTCH1 HSPA1A SH2D4A HDHD5 NCAM1 LPAR2 IL15 RLF GRM7 ENO2 SPATA6 EGLN1 PDK1 GALNT13 PGK1 LAP3 FBXW5 ENO1 RAB20 PLXNA4 CACNA1A NFKBIZ SLC16A3 AP1G2 ZNG1A PDIA4 CNTNAP5 FAM89A LRRTM4 NRCAM GATM BNIP3L LONP1 HRH2 ACAP3 FLT1 IL4R CEMIP2 RIPOR1 ALOX5 CD300A SNRNP70 PNPLA6 QTRT1 LIFR HSPB1 MBOAT7 MYO1G LINGO2 ABCA8 ITPKC PDIA6 ZNF692 PPIB FOSL2 LRRC4C ANKRD22 SCYL1 SMAD3 PROS1 RTTN GRAMD1A HS6ST3 SDCBP NSMF GRM5 PAN2 ARPP21 CHRM3 NLGN1 TMTC2 JUND SOCS3 PAXX KCNIP4 TYMP DOT1L BHLHE40 DOK3 LRRC7 RHOB ERC2 BCL6 CALR LRRTM3 GRIN1 PTPN1 AMER2 KIFC2 MS4A6A SLC2A3 ERBB4 TSPYL2 AKT1 ACADVL TMC6 THBD MS4A4E HSF1 PFKL ABL2 CACNA1C SLCO3A1 ARL6IP4 CCNL1 PIEZO2 APOC1 LTBR RGS7 PGM1 DHX34 PTBP1 HDAC4 STXBP2 VEGFA SLC38A10 STXBP5L PDE4B FAM13A PFKFB3 TCIRG1 NECTIN2 KLHDC4 KCTD16 TPI1 ITGB3BP PKD1 TCAF2 TRIM36 TMEM163 HIF1A NFKBID OTUB1 DDIT4 CDH18 CLEC5A PNRC1 ANKS1A GABRB1 PFKP SSBP4 HSPA8 ROBO1 RGS1 CD69 MGAT1 SLC17A9 ZNF292 ARLN RELT GRIA4 NARF ESR1 ENOX1 HSP90AA1 FOS CHI3L1 ARHGAP9 P4HA1 CSMD3 CDK5RAP3 TNFRSF1B HEG1 TNR PPP1CB ZHX2 FGL1 DNAJB1 ATF5 TRIM9 SLC7A5 DGKB SMARCD3 VMP1 TMOD1 INTS11 PNKD JUNB PIM1 IL1B PIK3AP1 KAT2A TLR5 NTRK3 PPA1 TGFBR1 SLC25A39 PRKCA NUP85 MAP3K8 GOLGA4 FHIP2B YBX3 LTBP3 HMOX1 ADARB2 KALRN MIIP GDI1 SYT1 SIRAL2 XPNPEP1 MVP FGF12 HSPA5 STX4 IDI1 NXF1 LRFN5 MCM5 NR4A3 RGL1 PLEKHG1

Column: supplementary_table_4_bbac166.xlsx-edgeR-MARBLES-Oligo; supplementary_table_4_bbac166.xlsx-scDEA-Oligo; supplementary_table_4_bbac166.xlsx-scDEA-MARBLES-Oligo
Caption: and the complete set of genes identified for both models can be found in **Supplementary Table 4**  Click here for additional data file
Genes (38): S100A13 HSPA1B SLC26A7 ATP6V0D2 NUPR1 FMN1 KANK4 MND1 TUBB2B C3orf70 PNPLA3 CHI3L1 PYGL VEGFA IL6R ARRDC4 HPR GPCPD1 ODC1 FGF17 MLIP KIF25 PDE2A TRPM1 FBXO2 ATP2C2 HSPA1A TNFRSF21 PROS1 MBOAT1 ATAD3C USH1C MSR1 TPD52L1 S100A1 KCNIP3 SHISA6 SPSB2

Column: supplementary_table_4_bbac166.xlsx-edgeR-MARBLES-OPC; supplementary_table_4_bbac166.xlsx-scDEA-OPC; supplementary_table_4_bbac166.xlsx-scDEA-MARBLES-OPC
Caption: and the complete set of genes identified for both models can be found in **Supplementary Table 4**  Click here for additional data file
Genes (5): HSPA1A HSPA1B ARC ZNF385B VEGFA

Column: supplementary_table_4_bbac166.xlsx-scDEA-ExN
Caption: and the complete set of genes identified for both models can be found in **Supplementary Table 4**  Click here for additional data file
Genes (147): CCDC81 ADAM18 MORC4 HSPD1 NPC1L1 BTG2 PTGFR SH3BP4 BMX KIF14 TCEA3 RIPOR3 NFE2L3 HSPH1 FLT3 ITK CKM WDR64 SLC7A2 SLC5A5 SCAND3 GAS1 CDC42EP3 NFATC1 CTRC RAB39A C1QTNF9B DNAJA4 THBS1 TMPRSS9 GRTP1 CFAP58 SLC10A1 EGR4 HAMP TNC TCIM TBX1 COL4A4 BMP2 KCNG2 CYP4F11 SERPINB9 SCUBE2 MAJIN NPR3 ACTA1 PLCB3 LMOD1 LIMK2 OR2H2 NR4A2 DUSP4 TSACC TDRD1 PARD3 ZBTB7B CELSR1 VWA2 GOLT1A DNAH3 BAG3 FOSB BNC2 RGS3 TG NPAS4 IGFBPL1 IL12RB1 TRIM61 SPP1 TGFBI ITGA1 HAVCR1 CRLF2 JSRP1 MYO1E GRK7 BTBD16 CFAP73 ENDOU DNAJB1 HSPA1A CATSPERD HSPA6 ZNF843 FCGRT PLA2G12B RRAD KISS1 IL5RA SPSB1 ASTL FERMT3 ATP2C2 SYT6 COX7B2 TSPAN8 DUSP1 HSPA1B SLFN5 ADGB IGF2BP2 JUNB TIMP1 PAPPA TOX3 IL1R1 ZNF853 CRH HSPE1 EDNRB HSPE1-MOB4 SRGN AR TSPAN10 SERPINE1 SERPINH1 TERB1 PLA2G5 NXT2 GTSE1 KLF10 PLAC9 NUP210L EBI3 F10 COL13A1 AFP TMEM217 MFSD2A PDE6C MYCN PYCR1 KLF4 KLC3 GLT6D1 TEN1 HPX FXYD3 GLI2 HSPB1 PCSK5 USPL1 RNF144B FOS TIMD4

Column: supplementary_table_4_bbac166.xlsx-scDEA-InN
Caption: and the complete set of genes identified for both models can be found in **Supplementary Table 4**  Click here for additional data file
Genes (28): FOSB NR4A1 FOS APBB1IP DUSP1 HSPA6 SLC6A13 BTG2 MGAM ATP2C2 NPAS4 ARC C11orf96 EGR4 RHCG PTPRC MPP4 GOLT1A TMEM217 FYB1 TSPAN8 EGR3 TG HSPE1-MOB4 EGR1 TMPRSS9 JUNB SLC10A1

Column: supplementary_table_4_bbac166.xlsx-scDEA-MG
Caption: and the complete set of genes identified for both models can be found in **Supplementary Table 4**  Click here for additional data file
Genes (295): SIRAL2 TGFBR1 PGK1 CHSY1 ARHGAP45 CASP4 HSP90AA1 PDK1 GOLGA4 ZFP36L1 CHCHD7 PTPN1 ERC2 SRSF3 TNFRSF1B HMOX1 XBP1 SRGN TRIM9 GRIA4 MAP3K20 FLVCR2 KCNIP4 UBC RNF149 FHAD1 HEG1 NLGN1 CD83 BATF3 SLC2A5 MIIP IL4R LILRB1 NR4A1 CSMD3 CXCR4 LPAR2 PDZD2 SYT1 ARHGAP9 IRF8 TMEM176B WDR6 SOCS3 ROBO1 TPI1 FGL1 TMEM50B BTG2 IPCEF1 ZC3HAV1 NXF1 HSPA1A CDK5RAP3 JUN CCNL1 HSPA5 CPEB4 TYMP P4HB SNTG1 TMEM163 CACNA1C TRIM36 CEMIP2 STX4 FGF12 OLR1 RGS2 SLC2A3 MAP3K8 CACNA1A GRIN1 IL21R NCKAP5L BST2 GRM5 CDH12 SETBP1 SLC4A10 HSCB PPP1R3B COX19 RGS1 DUSP1 B4GALT5 HIF1A CARM1 HRH2 PFKP PLTP PPA1 CDH18 VEGFA HDHD5 FAM241A SLC16A3 SLC7A5 RAPGEF4 SCIN ENO1 EBI3 CPA6 CD300A SMARCD3 STAT3 S100A9 ARL6IP4 PIK3AP1 TMTC2 GRIA2 TLR5 LINGO1 CNTNAP2 ARMH1 HS6ST3 RASSF4 CEBPD ZNF292 ACSL1 HCK NRG3 TNFRSF10D GK NEDD9 PGM1 GOLGA8A NEDD4L CEBPB ENGASE MS4A4E RNF144B MYO7A BCAT1 UGCG NBPF14 HDAC4 DLGAP2 ADARB2 NFKBID KCND2 PAXX CDKN1A ABL2 HSPA1B TRIM25 THRB TMC6 ALOX5 SIGLEC9 SBNO2 MYO1G JUND KIFC2 NAMPT PRKCA PDIA6 FAM13A DGKB TMOD1 LAT2 GRAMD1A IL1B COLGALT1 EGLN1 PLAUR HSPA8 APOC1 SH2B2 MVP RGL1 PPP1R15A TFRC HLA-DQB1 HSP90AB1 JAK3 SPATA6 TOX BHLHE40 HSPB1 LINGO2 GADD45B FOSL2 STIP1 CYTH4 GLUL CUL1 HLA-DQA1 TCIRG1 MGAT1 ACER3 CLEC2B RAB20 KAT2A PDE4B OTUB1 CCL4 PTPRE SREBF1 NUP85 PLEKHG1 ZNG1A LAP3 TBC1D8 FOS DDIT4 HK2 FAM162A LRRTM4 SMAD3 NOVA1 LONRF1 LIMK2 THBD FAM89A ANKRD22 HSP90B1 ACADVL CLEC5A GALNT13 EHBP1L1 LITAF SYNGR2 CTSB CD69 DENND4B PFKL RGS7 RBPJ GSDMD IMPA2 NECTIN2 SNRNP70 LTBR JUNB PTPN2 SLC25A39 CSMD1 RTTN TBC1D14 GPI ZFP36 PFKFB3 DPP10 SERPINA1 CRELD1 DNAJB1 TNIP1 PTBP1 P4HA1 BCL6 SH3RF3 TNR SLC35F3 MS4A6A RLF ACAP3 BNIP3L SYN3 C1RL ERBB4 PNKD MIDN IL1RAP KDM6B LRRC4C FLT1 LRFN5 GABRB1 SLC12A9 ARLN HAMP FAM20A GATM NARF ZHX2 TCAF2 PRKCB SCYL1 LDHA RHOB F13A1 SDCBP CALR IL15 ANKS1A VMP1 ATF5 STEAP3 LMNB1 SLC38A10 TMED8 PIM1 RIPOR1

Column: supplementary_table_4_bbac166.xlsx-scDEA-MARBLES-ExN
Caption: and the complete set of genes identified for both models can be found in **Supplementary Table 4**  Click here for additional data file
Genes (148): HSPA1A ADGB IL12RB1 PAPPA FOSB HSPE1-MOB4 SCUBE2 SYT6 SPP1 CTRC FERMT3 IGF2BP2 GLI2 USPL1 BMX PARD3 HSPH1 VWA2 SLC5A5 TIMD4 ZBTB7B SLC7A2 HPX TGFBI ADAM18 GRTP1 EDNRB PLAC9 PCSK5 BAG3 TMEM217 CRLF2 CKM PLA2G12B RGS3 NPAS4 CDC42EP3 PTGFR TCIM HSPB1 TCEA3 NPR3 PDE6C KLF10 PLCB3 DNAJA4 BNC2 ZNF843 SLC10A1 NFATC1 MYCN SHBG FXYD3 TNC EBI3 TOX3 ATP2C2 NUP210L HAMP JSRP1 NR4A2 WDR64 LIMK2 TMPRSS9 COX7B2 CFAP73 TERB1 GAS1 DNAH3 ITK BMP2 KCNG2 GOLT1A HSPD1 TG FCGRT NFE2L3 NXT2 EGR4 GRK7 THBS1 HSPA1B PYCR1 GTSE1 MORC4 SCAND3 DUSP4 HSPE1 GLT6D1 HAVCR1 C1QTNF9B KIF14 AR RIPOR3 RNF144B SPSB1 CELSR1 TSPAN8 HSPA6 RRAD MYO1E TSPAN10 TEN1 COL4A4 CYP4F11 CRH PLA2G5 F10 MFSD2A ITGA1 KLC3 OR2H2 COL13A1 SERPINB9 IL1R1 FOS ZNF853 SERPINE1 MAJIN NPC1L1 LMOD1 ENDOU SRGN DNAJB1 CATSPERD TDRD1 TSACC IGFBPL1 DUSP1 SERPINH1 ASTL SLFN5 CFAP58 KISS1 TRIM61 TIMP1 SH3BP4 JUNB FLT3 BTBD16 BTG2 RAB39A AFP TBX1 IL5RA KLF4 CCDC81 ACTA1
